Paper: PMC7412812 (part 2 of 2)
Gene lists read by software from the paper's tables and supplementary files (Rummagene). Names were converted to human gene symbols, whatever the organism studied; row order is not kept.

Column: 13059_2020_2115_MOESM10_ESM.xlsx-Correlation_brain_--hugo; 13059_2020_2115_MOESM10_ESM.xlsx-Shared_with_GBM_--Brain_negative_correlation
Caption: synapse organization, nervous system development, and neurogenesis (Additional File 9: Table S8, Additional File **10**)  Additional file 10: Table S9. Gene expression correlation analysis. Genes showing positive and negative (anti-correlation) with SERBP1 in brain samples (Kang dataset) according to R2. Sheet 1, genes showing positive correlation with SERBP1 in brain samples; sheet 2, comparison between genes showing positive correlation with SERBP1 in brain and TCGA GBM samples and GO analysis of shared genes; sheet 3, genes negatively correlated with SERBP1 in brain samples; sheet 4, comparison between genes negatively correlated with SERBP1 in brain and TCGA GBM samples and GO analysis of shared genes
Genes (2362): PKD2L1, KCNK12, GLUD1, BCO1, TXLNB, TNFRSF25, DSC1, ABCA5, MAP3K6, KLC2, ABHD14B, GPR155, SMOX, TRMU, TF, NTN5, ARID5A, DMTN, ZDHHC11, MZB1, PDLIM2, CFP, LTA, IFITM2, WFDC1, BPIFA3, TMPRSS5, TGM2, GSTK1, KLHDC9, TRIM40, SLC12A5, LHPP, SLC25A18, STON2, SGTB, WFDC13, GNA14, SH2B1, CALHM1, ENG, PADI4, SLC48A1, LILRB2, KCNJ4, CLEC7A, DNHD1, HTRA4, RYR1, SRCIN1, GALNT17, BCAN, IP6K3, ATP6V0E2, ADORA2B, CNTNAP4, TMEM184A, FCGR2B, OPN4, GML, LCK, TNFSF8, CRISP1, CD33, CORO6, RIPK3, ABCA9, MGLL, PPP2R5B, TAPBP, EPS8L3, RNF213, PADI2, IL37, GARIN1B, SH3BGRL2, PSAP, TTYH2, SNAP25, OLIG1, RAB11FIP5, NFKBID, ICA1, ZNF335, AGRP, SMIM29, MAOA, SIRT2, EPB41L2, PRR13, RBMXL2, GRAMD1B, APOD, CEBPD, YPEL4, KLF9, ZBTB4, MAN2B2, SPATA31G1, VXN, LMNA, DTNA, PAQR6, CPLANE2, SOD1, IGFL1, IL11RA, CUL9, LPAR3, PTGDR2, ANKRD52, CLRN3, PCDH15, CILP2, TPP1, SLC7A14, CPLX3, NEBL, FMNL1, CERCAM, ABCC3, IRF5, SH2D1B, ZDHHC23, GLYCTK, SPMIP6, UBA7, ITPR2, SLC1A2, HEPN1, HOXC8, NPTX2, CDC42EP1, TMEM134, OXR1, KCNMA1, FAS, IFIT2, RGN, SYTL2, CHI3L1, ALDH2, ARHGAP44, TJP2, OAS2, CPO, FAAH, FASTK, CD63, PXK, THOP1, SLC26A9, BATF2, LY6K, NEFH, RHOG, LRRC71, CRYBB3, OGFRL1, FBP1, AGBL4, WNT10A, OR2W1, PDGFB, SFI1, N4BP2L1, SPAG4, CHRD, IFIT1, TMEM42, HADHB, DDX51, KLF16, ABHD8, PNPLA5, CRYGN, SCT, DMKN, MAFK, FGF4, KCNIP3, MT-ND1, HTR5A, NKX6-3, CLDN5, EPB41L4B, TNFRSF4, CLMB, TGOLN2, KCNA2, CDYL2, C1orf162, TRIM52, HSD3B7, CCT8L2, IFNLR1, SNX32, MXRA7, NEK10, PLD4, FLACC1, CHRM1, NEB, MUCL1, POMC, SNCB, RBP2, MS4A1, GPR142, LAMP5, ITPKB, KEL, DUSP8, LRIT3, SUSD3, ADAMTS4, PPARD, ZNF385A, GDF6, TOGARAM2, RASL12, DGKB, LPIN1, RIN1, CLEC4F, TSPAN8, TPCN1, PPL, TNS1, DPEP2, OLFM1, TYRO3, PTGES2, DEF6, CYLD, HSD17B3, CHLSN, ANXA11, HSPB7, PRMT8, GLRA3, OR56B1, KCNQ4, STRC, SPACDR, ID1, ALDH1A3, PPP1R12C, MICALL2, SIL1, ECHDC2, ARHGAP26, ITGA10, CAMK1G, BSN, GREB1, SNCG, CARD16, CRYGS, LPAR1, PHLDA2, GIMAP6, TPPP3, SLAMF1, RASL10B, RTBDN, SLCO1C1, RUBCNL, IL17RC, GPR18, SLC25A37, CCDC85B, PARP15, SYP, PLA2G4A, SLC4A2, PARP14, UTF1, NMRK2, CBX6, IFIT3, ADCY2, EHD2, CSPG5, MR1, IL12A, PRSS41, DMPK, PBXIP1, KNG1, CABLES1, CACNA1S, KCNS2, CES3, PLIN1, TRHDE, ANXA6, RDH13, MATK, PKM, CHST6, NPAP1, FTH1, EMILIN1, CCL11, PTPRCAP, SEC31B, STRIP2, ISCU, ACACB, SLC6A13, SLC8B1, FBF1, GPR3, ZHX3, CD84, OMG, RNF148, FGFR3, VAMP3, OSTF1, MAP4K1, NEFL, TPRN, MAG, GPR148, GRAMD2B, DLG2, PLPP1, TEX29, TIPE3, FCAR, SAXO4, CALY, RSPH3, ATP1A2, PODN, FOXO4, ZMAT3, CGNL1, CRACDL, TINAG, KAT2B, TRAF1, LILRA4, ASIC3, AP4S1, HRH2, FFAR4, RASGEF1A, OLIG2, CRNN, ZNF575, LILRA2, INF2, CHMP4B, TRPV3, MYOT, ASIC4, SCN1B, GAL, EHD3, RXFP1, CCND3, MYH14, AGPAT2, GATD1, SELPLG, DGKA, NR1I2, KCNQ2, CSN2, ABCB1, HSPA12A, PCP2, SCG2, SFT2D1, MYBPC1, IL11, GRIK4, SLC13A2, MAST4, OSBPL1A, CDK5R2, AWAT2, AMIGO1, OGFOD2, TMEM184B, HAPLN4, DMRT2, ASPDH, HIGD1B, FERMT1, SYNPO2L, ARMH1, SEMA3B, RXFP3, IFITM1, ITGA7, STX1A, DMBT1, GIMAP7, KRTAP5-2, MAP3K11, CLASRP, TGFBR3, FA2H, GALNT9, IVD, CCDC57, NPM2, TAP2, ADCY8, SERPINA9, KRT86, METTL15, RPL36, EXTL1, SIGLEC1, EFHD2, PTPRE, DGKZ, FOXC2, IL2RB, LYPD5, KCND3, ACSS3, CD22, OPRM1, ANKRD29, TCP10L, REN, GRIN2C, CST7, MYOM2, PPFIA3, GPC5, DHRS11, HRH1, ASGR2, ZNF771, PIP5K1C, TMEM86B, PPP2R2C, BORCS5, HSF4, MYO1F, MYL3, CCDC9B, MT4, ABLIM2, RNF6, EML3, ALDH8A1, CCN5, NHERF1, COX7A1, KCNJ9, UBTD1, RRH, P4HTM, FGFRL1, SLC5A11, SLC22A11, NAP1L5, USH1C, VGF, ENPP6, MGP, STEAP2, CEACAM5, IFFO1, HTN3, HSD17B14, PHYHIP, DLC1, MYEOV, ECM1, SLC35F3, PTGS1, OR5M9, SLC12A4, HOXD10, SLC39A12, TNFSF13B, AMBP, KIF6, ME1, VEGFB, CNTNAP1, SPACA3, ICOSLG, GPR179, IL1R2, WBP2, GALNTL5, TOMM40, BTNL9, TRIM22, ARHGEF37, LYNX1, IL6ST, ATP1B1, EPHX1, SLC4A9, VIPR1, BIN2, CAVIN2, HTRA1, CD2, ATP1B2, JUNB, FANK1, HSD17B6, NAPB, CEBPB, SLC15A3, SCGB1A1, RPH3A, CSN3, NCKIPSD, TMEM125, EXD3, LZTS3, LGI1, DPYS, PITPNM2, MIGA2, MRPL27, AVPI1, TMEM176A, GATA2, TACC1, KNDC1, KCNB1, ACTN1, TNFRSF10A, MAP1A, POM121L12, CHRNG, PAPLN, EPS8L2, BAAT, AHCYL1, MALL, TINCR, HTATIP2, FAM170A, MRO, SYK, FASLG, BLNK, LRRC43, S100Z, CYB5R2, MCHR2, PON2, KRTDAP, CACNA1I, HLA-DOB, PDE1B, DDIT3, SULT1C2, OR2K2, C10orf90, WDR90, PLP1, CPEB1, PLCB2, HTR1E, SERPINB6, RETSAT, MYBPH, MED29, ALDOB, CPLX2, CST3, ZDHHC22, CPA2, BEST4, FNDC7, SLC5A4, FCRL6, ADIRF, ARMCX4, ZFTRAF1, SLC25A41, VSIR, CA7, NRIP3, P2RX2, ANXA4, ARAP1, KCNH1, FAXDC2, APOL1, MAN2A2, RAB11FIP3, DCAF4L2, KCNS3, RGS4, GFOD1, C11orf16, ESYT3, CMYA5, CLTB, YPEL3, TFE3, PLCH2, CPNE9, IBSP, BMPR1B, CACNB4, MMD2, MYCBPAP, CLDN18, CNNM1, OSCAR, ZBTB7B, CALCOCO2, ERICH3, NHERF2, ADAM8, EFHD1, CD38, MAP6D1, TDO2, BSG, BAIAP2L2, ENDOU, SLC31A2, IL13, NECAB3, SPHK2, SLC6A1, DIRAS2, CLDN19, ADCY9, GPR150, PIEZO2, DYNLL2, NUDT18, GDA, FAM162A, CCNP, WDR93, LTK, CIITA, ITGA2B, GPR83, OR6A2, GALR3, MLC1, SYNPR, TNFRSF11A, GPT, COL10A1, MAMDC4, ACSM5, PPARG, IL1R1, CAMK2B, PKIB, STARD13, GAD1, HSD17B13, COLGALT2, KCNH3, ENOSF1, TRPV4, GUK1, DKK3, LYZL4, IL1RAP, PPP1R37, GGN, PSMB8, RANBP3L, PPIP5K1, GRID1, KBTBD12, INKA2, HDGFL1, PARM1, ITIH5, C19orf18, PAQR9, GAB3, ASCL3, GSN, SLC35D2, CXCL14, ZSWIM9, PSORS1C2, SLC38A10, TMC4, NIPAL2, MEPE, SLC23A1, KCNH4, RASAL1, LYG2, ARHGEF1, KLF17, RYR2, KCNA1, FYCO1, PDZD7, GPR61, OR1J1, SYNM, RAB29, RASSF5, PLD1, IL32, RPL3L, RAB31, NPL, RUNX2, DNAJC5G, SNRNP70, PRRT3, NHERF4, NRGN, FAM43B, OTOS, ADD3, ENTPD8, PRKCZ, SYNGR2, ZNF576, SLC9A5, TYROBP, NACC2, TEKTL1, PCP4, ANKMY1, FGR, SLC2A11, PRF1, M1AP, POLN, FAM78A, SERTM1, NGF, MYRFL, GIPR, ANXA2R, DYNLT3, FAM222A, TRAT1, JADE2, PDE8A, LAMP2, TCIRG1, NDUFS7, NPTXR, SPTBN4, TMT1B, CA11, PGLYRP3, HOXB5, PARVG, CYBRD1, FHIT, SNTG1, EGR1, IRAK2, DTX2, CAVIN1, STN1, FXYD7, GDF2, IL1RN, PIK3IP1, TMEM175, IFI30, NR3C1, MYOM1, PPP1R12B, RGCC, RAB26, OPLAH, ZDHHC19, PLPP2, ZBP1, ASPA, SLC7A8, RNF183, SPATA16, DNAH7, ADAM33, KCNS1, HTR4, PLA2G4C, CEND1, PLA2G5, EDN3, CTSZ, NOL3, ZFYVE28, LST1, ACP7, PCDH1, CCM2, ASRGL1, LBP, MAPK10, VIP, NRSN1, WNT6, MOAP1, CDH26, GPR162, CASS4, ATP6V1E1, BDH1, MAPK3, C1QL2, HAGH, RPRML, SUGCT, CCDC17, PRSS48, CPLX1, SLC33A2, HOGA1, D2HGDH, CD44, OPRD1, HOXB7, SERPINA1, GP6, SLC22A13, GPSM3, ASB2, THBS4, OR2G2, RRBP1, ZBTB7A, RIMBP2, LILRB4, OR2A14, MSRB3, CHRNB1, DBI, CASP10, CCM2L, LYRM9, TPD52, ORAI3, TTPA, KCNAB2, KY, ZNF692, CPQ, RTP3, OSBP2, SYT12, P2RX7, BDKRB2, PROK1, SCARA3, TRMT61A, TIAM1, SCARF1, CAPN15, SLC46A3, TRIM47, CEBPA, NDUFA10, SLC22A17, PLEKHB1, ITPKA, GABRB1, ABCA10, NPHP4, GABRB2, LBX2, HYAL1, COL16A1, CLEC10A, IL17A, PITPNM3, PMP22, PYCR3, SH3TC2, CTSF, ZNF385B, C1QL1, CHRNA2, KCNN1, PIK3R5, BRSK2, ADAMTS8, GDPD4, MICAL2, ENHO, ALPK3, HLA-DRA, MAN1C1, SPARCL1, CPNE6, SLC4A11, TRAF3IP2, NPTN, RTKN, PLEKHM2, CACNB2, KCNJ2, ZC3H12A, WIPF1, LRRK1, GJB1, GCNA, GLDN, NPAS2, HS1BP3, ACAP1, SLC43A1, SNTA1, INPP5J, SRRM3, PCSK1N, NKG7, NFAM1, OR7A5, CA4, GDNF, GBP4, LONRF3, TMC5, CLEC9A, MOGAT1, MPZ, LGALS3BP, RAMP1, OVOL2, WNK2, LDB3, KRTAP10-7, ABAT, STYK1, CACNA1G, SH3PXD2A, C6orf136, SLC52A3, AAK1, LAYN, SELL, KRTAP5-1, TFPT, OR8S1, ANO1, RGR, NCEH1, GAS2L1, NINJ2, PTK2B, CHRNB3, EGR4, PRSS16, SPMIP8, RNF186, SYNE1, ARHGAP6, NLRP3, LMNTD1, IFI35, SAMD12, KCNA4, PLLP, ITM2C, LHFPL1, SLC66A2, RIN3, HIPK2, ARHGAP30, HAPLN2, AGFG2, KCNC4, DGKG, OR11H4, SLC13A5, APOL6, PIPOX, TAC3, STAT6, LAD1, PLBD2, TRPV2, PCGF5, PRNP, L3MBTL1, SLC25A42, CDK18, GOLT1A, CCDC13, CC2D1A, SDC4, PPM1H, KIF5A, BEST1, SCN2B, A2ML1, S100A11, LDLRAP1, CD55, THRB, PDE7B, COX7B, MLXIPL, ETS2, CADPS2, PACSIN1, MUC1, SIGLEC8, SLC22A10, HTR6, MT1X, FAM3A, ADAMTS14, FOSB, HRC, SLC25A48, CSMD1, AQP10, PRIMA1, TNFRSF8, ITGB4, OVGP1, KCNC3, KCNIP4, ABCG1, PEX5L, CPE, SHROOM1, PTPRR, TNR, CYP46A1, CDH22, KLF14, EML2, OR51S1, IRGC, AHI1, IGSF11, TK2, PPP3R2, JDP2, PLAU, EFEMP1, PXN, OSGIN1, KRTAP12-3, ATP1A1, PPP1R13L, UNC13D, TNNI1, LAMP1, TPST2, CSF3R, ENGASE, ANKRD35, KCNC1, CD8B, RAPGEF4, GLT1D1, TFF1, CLIP4, HABP4, C1QTNF7, TRIM9, TPRG1L, DIO1, NBEAL2, KCNK17, MPP4, C1QTNF8, RIPPLY3, FAIM2, PLEC, TBX6, GJC2, ADPRHL1, PIP5K1B, CNGB3, PLEKHG5, PELI3, TAMALIN, PATE2, WDR91, TMEM63A, TMEM214, ZAN, INMT, MSS51, DNASE2B, HBB, EGFL7, LMO2, NOTCH4, LY6E, RASL11A, FXYD1, SLC34A1, VIPR2, EPDR1, MYOG, AOC2, ENTREP1, NLRC5, OR8B12, RYR3, ROM1, NOS3, PDXK, SLC6A18, PYCR2, NT5C1A, IL18, RNASE1, OR5AN1, OR2AK2, RGS20, RXRA, KLF2, TAS1R1, DOCK5, PPARGC1B, PLSCR4, SLC25A45, CARD19, CHRM4, LCN8, CLMN, MESP1, WNT10B, TMEM156, SPACA9, CD244, FSHR, TCERG1L, FAM163A, GRIA4, LINGO4, DRP2, ERBB3, NCOA7, MT3, DEF8, ARHGAP9, RASGRF1, FOS, KCNG3, ENDOD1, PI16, CYP4V2, DENND2B, UCN, TOM1, LGALS4, LAMA3, C1QTNF1, SDS, SLC7A2, PLEKHA4, NFASC, SLC44A3, CSF2RB, IGIP, HSPA2, SLC6A7, MFAP3L, ABCG2, DAGLA, UGT8, ALDOC, PTPRT, PNMA3, FETUB, REPS2, KLF15, HRK, SPOCD1, SLC39A4, BCL3, PTPRC, LAMB3, PRR22, CD40, PTPRN, BBOX1, SP100, HTR1D, TAPBPL, MS4A5, ODAPH, ANO3, LYLDT1, SLC17A7, GFRA4, MEI1, STIM1, PKD1L1, KCNIP2, SPATA25, ITPRID2, SERGEF, ST6GALNAC1, ROGDI, ELF5, UNKL, ARHGAP27, DEPTOR, HLA-DOA, HLA-F, SEC14L2, KLK6, BRDT, SLC22A25, AMT, CREG2, ADAMTS13, SLC17A9, UNC80, PAX1, SMYD1, ISOC2, PLA1A, ANO7, FBXO27, HCST, FPR3, ATP9B, PFKP, CDIP1, GRHL3, PTGDS, AZGP1, BARX2, MAP7, RFX8, NCOR2, RAPGEF5, STX1B, ALDH1A1, MAP7D1, TMBIM1, MX1, HOPX, HR, SPTBN1, SLC25A34, N4BP3, PER1, PDIA2, HAP1, FURIN, QDPR, TLR9, KLHDC1, CRIP1, HHIPL1, ATP10A, SLC24A2, STAT4, TMEM132D, TANGO2, CD207, CCDC27, ZDHHC8, ABHD17A, UBL4B, DTNB, DNAH2, SLC14A1, SQOR, GRIN1, AQP6, PAQR8, TAP1, C8A, FGF17, NUPR1, ELL2, GPER1, MUC7, SGSM2, WDR88, CEP170B, CHGA, KAT2A, ATP4A, LMCD1, CLSTN3, COX8C, PRTN3, PRKCD, KIF13B, SYNGR4, GIPC2, TCTA, CSF1, SV2B, FBXO40, ALOX5, MAGEC3, OR10K1, PSD4, MACF1, KCP, POU2AF1, DACT3, PYHIN1, C1R, PRKACG, PDE6B, IL15RA, GALT, NCCRP1, RCSD1, NFATC2, ZNF862, MAPK8IP3, C5orf46, HAMP, OCEL1, SYN1, CDH19, RGS11, ZBBX, ADARB2, SLC25A22, SFTPB, NR3C2, CD274, LCN15, ERAP2, SLIT3, SGSM3, SERPINI1, PRSS3, ATP10B, PILRA, SELENOP, KLK3, PLEKHF1, B4GALNT3, CD3E, SLC17A1, LAIR1, PILRB, ABI3, CASQ2, MEOX1, OXER1, PARP10, RAPGEFL1, SSH3, SLC1A3, PARP12, KCNAB1, PODNL1, TSPAN15, PLPP3, ABHD12, CRTAC1, PLA2R1, KCNMB1, CEL, SYT17, RERGL, FMO3, PHACTR2, GNG7, LSP1, ABCA8, HERC6, AIF1L, PKP1, VWA7, HSPB6, USH1G, BCO2, MINK1, ADHFE1, KLHL21, NOS1, KIAA1217, SLC9A2, IQSEC1, NDUFB2, RAP1GAP, S100B, NDUFA3, CHRNA1, MYH7B, SNORC, TMC8, ERVFRD-1, HTR2A, TECPR1, SCRG1, PCDH9, TEP1, DBX2, SLAMF7, ELOVL1, KIAA0513, GLS2, CALML5, ATP13A4, NTRK2, DNAH1, KCND1, SPDEF, CCK, SPEM1, MAGEA8, MAB21L3, LAT, CAMTA2, KRT80, SPNS3, TBC1D22A, SLC11A1, GBP5, GGTA1, PRUNE2, ITSN2, KSR2, CFB, MAPK11, MYL9, THEM4, JAKMIP3, ULK1, GABRA1, SCAMP5, ITGB7, EEIG1, FGF1, CLDN16, RAB37, PPEF2, RCAN2, CALHM2, COLQ, PHC1, DEPP1, LGALS1, SPX, CCL1, OPN5, NEURL1, EGR2, ARHGAP24, PHKG1, GAST, PEX16, ZBTB16, PPFIBP2, SPEF1, DXO, CAMK2A, FBXW4, SLCO1A2, ACTR3C, ANTKMT, PGBD5, SELENOO, LIPC, TAL1, CALCA, IRF9, NCR2, GPR35, GAS7, S1PR4, GSDMD, BHLHE40, KIF12, RORA, MLLT6, COL8A1, ALDH1L1, AQP1, SH3BP1, INCA1, CNGB1, IGFN1, FBXO44, THBS2, GCNT4, PDK3, TMIE, MTURN, MAL, SORBS1, TPCN2, GPNMB, SMIM3, PLEKHH3, CELF4, OTOGL, KLK7, ZBTB32, CSAD, PAMR1, RLBP1, MT1M, SLC39A13, GOT1, BEGAIN, NKX2-2, BIN1, ADGRB1, SREBF1, PTPRB, TSLP, BTBD16, ARFGEF3, C16orf54, ENPP2, PRAM1, RILP, PPP1R14A, TLE5, RAB27B, CCDC68, PLEKHO2, SLC4A10, SYN2, TFF3, ARFRP1, SHISA4, PLAAT4, NRG2, UNC93B1, P2RY4, TNF, MITF, RAB40B, CD99L2, AKR1C3, INSL3, ARHGEF6, CYP4F8, SAXO5, HHLA1, PNPLA6, SLC2A5, SLC6A12, KCNJ16, TRADD, KLF4, KRTAP6-1, UFL1, SIDT2, TSC22D4, NDRG4, FLT3LG, EFCAB12, SCNN1B, IZUMO4, OR5I1, KLHL30, PNPLA7, ATP2B2, SIGLEC10, RHPN1, NTNG2, RASGRP1, ADAM11, NPDC1, LOXHD1, HAS1, MOV10L1, PRKCG, PTHLH, IRAG1, DPP6, SELENBP1, RPS6KA4, KLK2, CES4A, C20orf203, GABBR1, SPATA3, STEAP3, TIMP3, PLA2G2F, SCPEP1, TPD52L1, CCDC69, NLRX1, KRTAP12-4, ENTPD3, NT5E, PPP1R16B, CYP11A1, POLD4, ACOX2, LTBR, GNPTG, GFI1, CFAP70, FAM107A, CLDN11, STK32C, DENND4B, CACNA1A, ENO2, TRAF3IP3, TARBP1, ALS2CL, CEACAM1, RIMS1, SAMD9L, TOM1L1, ZNF524, PIEZO1, RAPGEF3, NFIC, USP2, SIRT7, COPRS, DPT, BMP8A, DCTN1, PLXDC1, CARNS1, TMCO4, RHBDF1, CMTM5, CHCHD10, DYSF, PDE8B, TJAP1, PCNX2, ARAP2, TRPM4, PKD1L2, MYRIP, SEMA3G, PLN, SLC2A7, FHL5, SRXN1, ARFGEF2, EGR3, KANK1, ST8SIA3, KIF9, FAM194C, NXNL2, DNAJA4, TTLL6, NRG4, PDK4, MAP4K2, IGSF9B, ZFP36, C1orf115, DLGAP1, SYNE3, RNPS1, ENTPD2, CRYL1, PKD1, DHX58, GNG13, SARAF, SYPL2, CXCL11, CD74, SCTR, LAX1, MBP, AFF1, ADGRF3, BCL6, KRTAP10-1, SULT4A1, SYNPO, VAMP2, RBP7, MYLK, COL11A2, OR52H1, NEURL3, NDRG2, NPR1, MCRIP2, PHF11, SLC24A4, GAPT, NAALAD2, BST2, AKAP19, INPP4B, FGF20, CLCA4, MT-ND5, MKX, PNCK, UBALD1, PTCRA, HLA-DPA1, CD82, GJB6, SCN4B, TBX4, MSC, EPHX4, ITPR1, BTC, HDAC11, PROC, L3MBTL4, TESPA1, TMPRSS3, GABRG1, DPP7, INHA, SUSD2, RAB11FIP4, SYNGR1, JPH4, VSIG2, NR4A1, ACSS1, ADAMTSL5, ENTPD6, STH, LPAR5, HPSE2, PTH2R, CABP1, F10, THNSL2, ADSS1, FRMD8, BPIFB2, JAK3, MGAT3, OPALIN, MYRF, ASB4, EPAS1, HCLS1, TRPV6, TST, MAPK4, CCDC190, SELENOW, FGD2, ADAM15, SLCO2B1, BNIPL, LGI3, P2RX6, TMC1, CAMKK1, ATP2B3, COL24A1, GUCA1C, RHBDF2, OAS3, SLC15A2, FRMPD1, SSTR3, ETNPPL, HS6ST3, CCL19, NAGPA, ITGAD, BICDL1, DOCK10, RASGRP3, TLR4, SPTSSB, SEMA4D, C16orf89, CDKN1A, SFXN5, B2M, SPOCK2, PARP9, C1orf159, ENPP3, OSBPL7, SCN8A, RGS14, SGPP2, GNA15, DMRTC2, OGDHL, P2RY6, ZCWPW1, HBD, CFAP46, FSTL4, MBNL2, C3orf18, FADS3, MAVS, GABARAPL1, SYNJ1, SORCS2, SERPINF1, ABCA7, GSG1, KLF13, GREM1, C8G, P3H3, TPK1, CRISPLD2, SOX10, SLC9A1, STAC2, FAM131A, BMAL1, GPAT2, HLA-E, VAX2, CMTM4, CD5, AGMO, SDSL, SYT7, ACSL5, MTCH1, ANKRD2, FAM120A, PLB1, NYX, CYB561A3, SOD3, PANX2, GALNT6, HSD11B1, NTSR2, DEGS2, SPOCK3, ZDHHC1, EFCC1, GPIHBP1, EVI2A, RAMP3, MID1IP1, ANGPTL4, CBR1, CTF1, CPT1A, KCNJ10, CATSPERE, GSDMB, PHYHD1, MAGEA1, MGAT5B, DAPK2, CLU, SLC25A23, EZHIP, OR8A1, OAS1, APOL2, OTOP2, ATF3, SELENOM, MS4A6A, SLC67A1, ADRB2, TMEM207, CA2, HOXC9, P2RY14, OR7C1, KLKB1, OR9A2, LRRC19, SRARP, LENG8, FNBP1, FLCN, CASTOR1, MOGAT3, ARSA, PINK1, USF2, VWA3A, GADD45B, SLURP1, SLC13A1, FMO5, KCNK7, FBXL16, ALDOA, ADCY4, KIF1C, SIRPA, NPFF, FBXO9, MYO7A, ADAMTS1, BBLN, SPATC1, ACBD4, OR1M1, HABP2, SLC12A8, ARSJ, STMN3, KLRD1, ABCA6, TMEM151A, OR1S2, TLX2, TNFRSF1B, ZNF366, HCN2, C2CD2, PDE4C, TRPM2, MVP, TECPR2, PGC, CNP, TSSK4, IPO13, MBLAC1, DGKQ, UNC5B, IL17RB, TYK2, EPHA10, RSKR, RHO, RNASE7, LRMDA, CAMP, ARRDC2, PHLDB1, SFTPC, SNX22, C1QA, AJAP1, DIO2, CREB3L1, DENND1C, PPP1R3C, SEMA6B, TOM1L2, MECR, SYTL4, AP1G2, ARFGAP1, TFCP2L1, TNNT2, MAPK13, DOCK6, TNFSF10, DNAJB2, UPK3B, TNFRSF1A, KRTAP1-5, ADAM20, ZMAT4, OR4D5, PNLDC1, CMTM2, KLHL3, DRD5, MAP1LC3A, CIMIP6, LCNL1, HLF, NRN1L, OR52N4, CNTN2, PRLHR, GAL3ST2, NDUFA7, SH3GLB2, GATA6, LCP2, MYH9, SORL1, PDE4A, ARHGAP22, ABCG8, INPP5D, SEC14L5, TMEM59L, SH2B3, OAF, KREMEN2, TNS2, FAH, CD81, MRTFB, TMEM26, BCAM, ULK3, BCAS1, PYGM, CDKL1, GK2, IFI27, BAG3, XCR1, PKP4, HLA-DMA, SLC19A3, ASPNAT, TP53TG5, ACKR5, PPP6R1, SCNN1D, SASH1, ZMYND12, PRSS36, MIB2, WFS1, RUNDC3A, IL18BP, KLK5, CCL5, SPEG, TRIM38, STOM, SHANK1, CHRM3, CDH20, PNPLA2, IGSF1, BAIAP3, HPCAL1, IRF2, AFAP1L2, LTBP3, ADGRF5, SIAE, CHN1, DCST2, LRP1, SIRPD, EHF, RHOC, VASN, TSNAXIP1, WAS, SPATA6L, CRHBP, CAPN13, EPHX2, SLC38A11, PFKFB3, RNF133, TFEB, HAAO, LCN9, LAT2, TFAP2E, ADAMTS17, NGEF, NOS2, MTCL1, PURA, CXCL9, ABCC5, METRN, FTL, PGM1, EVA1C, GSG1L, GLB1L3, GPR158, CIMIP5, ZFAND2B, IL20RA, BTG2, ZNF365, KLHDC7B, ADGRA1, CYP2J2, AMPD3, TNK2, ABCG4, ING5, FSTL3, KCTD4, CYP3A43, SLC30A3, LGALS3, MAPK15, PRELP, GAL3ST1, FTCD, RIMS3, ART3, ADAM28, CXCL6, KCNK1, TRPM6, B3GAT3, MCTP2, MTSS2, ADORA1, CST5, IMPG1, TESC, PLAAT3, PC, KIF1A, ABTB1, SAT1, PRSS22, F3, PPP4R4, KIFC2, GLIS3, HPCAL4, GNLY, SYCE1, MSI2, DENND3, C1QB, CYP2C9, BSPRY, SRGN, MAP3K5, FLT1, ITGAM, KCNF1, PLXNB3, TCEA3, SLC2A13, PPP1R9B, NPBWR1, TRIM17, MEGF8, LGR5, LMOD1, CRELD1, CAMK2G, SNAPC4, MCHR1, CACNA1D, HTR3B, POU5F1B, RASD2, PM20D1, WHRN, CACNA1C, LILRA1, TBC1D2, GALNT18, PRR18, TTYH1, PRKCB, S100A16, DOCK2, ADRA1A, CX3CL1, RGS5, SDF4, GLIS1, COL7A1, REEP2, ST8SIA5, MYO15B, FCSK, CD52, RNF144B, GP9, EVI2B, PVALB, ANKRD9, OTUD7B, GRIK1, SGCA, HRH3, MRAP2, HFE, OR2D2, CTNNA3, CD9, RIMS2, NPTX1, ENPP5, CAPS2, JAKMIP1, RBP4, TRIM69, MAP3K10, MAPK12, FGL1, GATA5, PTPN3, NLRP1, PROM2, HTR1F, WNT2, FOXF1, PLCD4, CSRP1, CTSS, PCSK1, CLEC14A, NRXN3, ALKBH6, AXL, TSPAN7, COBL, HPN, FAM167A, ADA, HPCA, NCS1, SKAP2, ACAP3, RNF208, CDKN2B, GPR171, KIF17, DDIT4L, OR1L3, HSPB8, SLC4A3, TP53INP2, KIF19, SOWAHA, CYP27A1, GPRC5B, EMILIN2, ANKRD40, CDH8, ABCA2, AP5B1, MOG, AK5, GGT5, PNMA5, PLPP7, CARD11, THPO, ACBD7, WIF1, SOX13, VWA1, TICAM1, LAMB2, CCDC106, CHMP4C, SPATA20, IRAG2, SRL, TUBB4A, IPCEF1, PTPRH, ITM2B, PPP1R1C, FXYD3, POU5F2, NCR3, PWWP3B, PNKD, FADS6, PDGFRL, MBOAT7, BTN3A2, CHGB, TOLLIP, CCNO, MEF2D, MPL, KCNC2, CEMIP, MGST1, AQP4, SMPD1, CIMAP1A, RHBDL1, FCRL2, IL6R, ECE2, CACNG3, MERTK, ZCCHC24, LPCAT4, GHDC, AHNAK, ZNF483, SLC2A4, ITGB5, LY9, C1S, PAK6, RUNX3, MISP, DRC11, UBE2D4, THY1, SGK2, PIP4K2A, IGFBP6, ASB1, TTC39A, DES, SLC4A4, ICAM5, SLC51A, CTSH, TMT1A, P4HA2, TDRD10, RIDA, SLC22A9, VSTM4, CLEC20A, IL36R, LPXN, KIAA0040, SERPINA3, FAM174A, SP110, TNFRSF13C, GIPC1, ABCC12, UPP1, GP5, TRIM56, DDRGK1, PDE6H, PACSIN3, SLC45A4, ROBO3, DNM1, AKAP6, MMP17, PZP, ADAM9, CD160, SSPN, TMEM38A, DCAF6, SPACA6, CDH9, APOL3, NDUFB1, ZNF488, DUOX1, B3GLCT, RASGRF2, CD7, COL20A1, COL5A3, GLUL

Column: 13059_2020_2115_MOESM7_ESM.xlsx-Coding_DE_genes-Unnamed_7
Caption: regulation as illustrated by the top enriched Gene Ontology terms (Fig. 4a, Additional File **7**)  Additional file 7: Table S6. RNA-seq analysis of U251 control vs. SERBP1 knockdown samples. Sheet 1, summary of results; sheet 2, list of genes affected by SERBP1 knockdown; sheet 3, list of ncRNA affected by SERBP1 knockdown; sheet 4, gene ontology analysis of down regulated genes; sheet 5, KEGG pathway analysis of down regulated genes.; sheet 6, gene ontology analysis of up regulated genes; sheet 7, REACTOME pathway analysis of up regulated genes; sheet 8, KEGG pathway analysis of down regulated genes
Genes (271): PLEKHA4, AP3M1, TBC1D4, AQP1, S100A1, SLC3A2, NSG1, DAB1, HKDC1, RAB11FIP4, RASD1, LRIG3, VEPH1, TBXAS1, MAP3K7CL, MYRF, INHBE, XDH, ECM2, PTPRH, PYCR1, UBE2L6, SFN, RBM3, LMCD1, LRRC15, ARHGAP25, PPP1R2, EXTL2, PCDHGC5, PAPPA2, RHBDF2, FOXC1, SLC6A9, SYT16, SERPINA1, EIF4EBP1, STRADB, TUBE1, WARS1, UHMK1, KIAA1549L, SESN2, ADA, RLIM, CLNS1A, CAVIN2, LONRF1, GPR160, RASGRP1, CEMIP, RCAN1, CGB5, STEAP1, EXTL1, MGLL, RTL3, NT5DC3, FGF1, ADCY7, CDC42BPG, POC1B-GALNT4, PSAT1, IRX6, TFCP2L1, ANKRD1, MIF4GD, SERPINF1, KLF4, SEMA3F, UNG, IL1R1, ROS1, COL1A1, UMAD1, PCK2, XRCC6, SERPINA5, PAX7, KRT86, TGM2, CTH, YARS1, IGSF1, KIF21B, TSC22D3, MDFI, CBS, HSD17B14, GJB2, TMEM164, ABCA13, PIPOX, ASS1, SLC1A5, CRABP1, GABRP, ERFE, UBFD1, OLFML3, RHOU, WNT9A, PLA2G3, WBP2, MAP1LC3C, LOXL4, RLBP1, ADAMTS17, LEF1, ASNS, KCNG1, CTSS, NUP210, SHMT2, PTK2, TNFRSF11B, ANTXR1, PCDH1, PADI4, NHS, TRIM6-TRIM34, AKR1C2, CREB3L1, RPS20, LIF, PODXL, FAM43A, MEGF10, APOE, PLAU, HADH, RPL10A, SLC16A9, TMEM92, RPL12, EHF, ALDH1L2, ZNF423, TIMP4, SOD3, FAM13A, HIPK2, FERMT1, SCRG1, NUPR1, C11orf96, DISC1, TMPRSS2, CXCL14, RTL9, KCNH1, DIXDC1, RGCC, FOXS1, AARS1, DHX33, LIPG, HDC, TRIB3, PIK3CG, NTM, PSD2, TRPV4, PAAF1, TLR6, CHAC1, FABP4, BTBD10, ADARB1, KDELR3, FOSL2, ISLR, AIF1L, INSIG1, RGS8, SLCO4A1, SEMA3B, DBI, RGS16, OGDHL, TRIL, ARL15, BEST1, FAM20C, CHST6, DDIT4, COL6A3, P2RX7, IDI1, TRIM39-RPP21, MDC1, ATP13A2, MTHFD2, CGNL1, FAM181B, FKTN, ADAMTS20, LCTL, INPP4B, LGI4, EIF2S1, KCTD12, SERBP1, RUBCNL, EVI5, CD68, RAB7B, CDCA7L, RNF144B, SH3BP5, TMEM33, SLC26A9, S100A2, SERPINA3, JDP2, FBXL16, PSTPIP2, SH3TC1, ANGPT1, PHGDH, LAPTM5, NOG, SLC15A3, TRAF1, IL21R, NOTCH3, MILR1, KCNJ10, ZNF311, COL4A6, GOLGA8T, B4GALT6, COX4I1, COL27A1, TNFAIP6, MIA, CYB5R2, IER3, INHBB, IL11, GPSM3, OASL, MOG, ADAMTS10, CNTN1, ALDH9A1, SCNN1B, BLTP3A, FCF1, FAP, IFI44L, CMTM7, HEPH, NKX1-2, ARRDC4, SERINC5, ADM2, CHI3L2, TLN2, SLIT3, ENTREP2, PDGFRB, MND1, PRELID3B, RPLP0, FCGR2A, CTSV, HAS2, LPAR4, SLC7A5, MAMDC2

Column: 13059_2020_2115_MOESM12_ESM.xlsx-H3K27me3_sites-gene
Caption: upregulated genes in SERBP1 knockdown cells and binding profiles of H3K27me3 and EZH2 and SUZ**12**  Additional file 12: Table S11. Genes in SERBP1 knockdown upregulated set showing H3K27me3 sites in GBM cells according to [45]
Genes (147): CPE, MARCHF1, PLCB4, LYPD6, NWD2, ACP6, PLCL1, SCIN, ELAVL3, ABCA1, GPRC5C, ADAM28, GABBR2, SLC27A6, MEIS2, MAP6, DCN, GPRC5A, LGR6, PRRX1, CDH8, SULF1, GRID2, TMEM158, TMEM255A, THSD7A, HRK, SLC26A11, PTPRO, UNC5D, DCC, BMP6, ACHE, VSNL1, GABRG3, FGF18, SERPINI1, PLXNA2, DCLK1, FAT3, TPRG1, NTRK2, SRGAP3, DTX4, MT1F, CDH10, LRRC7, PCDHB14, GRIN2A, SDC2, BAALC, CD24, KCNK2, PGM2L1, CA12, COL21A1, SLITRK2, KCNH3, MT1E, CTSL, NPY1R, LINGO2, BDNF, CA13, GPR173, CA11, SPOCD1, PLCXD3, LSAMP, PCK1, H4C15, CXCL13, NMNAT2, CHRM3, TGFBR2, ATP1B2, C1QTNF6, DLX2, BBOX1, KCNF1, PPFIA2, ACTA2, WSCD1, PRUNE2, CALCRL, LMTK3, CD34, ADCY8, DKK2, NOTUM, NTNG1, ID2, P3H2, PCDH9, LGALS3, CEND1, BMPER, LRRC4C, ADAMTS19, CCDC184, PCSK1N, NRXN3, ARX, CHRNA9, BSCL2, APLN, GPNMB, PORCN, NRCAM, TMTC4, ATOH8, SLC44A5, ACTG2, DLX6, ELMOD1, DUSP8, NR1H4, PLPP3, MRAP2, LGR5, SEMA5B, SCG2, PCDH7, RPRM, IGFBP4, VIT, GRM7, NTRK3, NTNG2, GRIA3, SLC1A2, EGLN3, SEPTIN3, FAM3C, CD274, MYO1D, ASPNAT, NALCN, LYNX1, ZFYVE28, ID4, SYPL2, ST6GALNAC5, HCN2, LONRF2, GABRE, COL17A1

Column: 13059_2020_2115_MOESM12_ESM.xlsx-H3K27me3_sites-gene_1
Genes (187): LGALS3, MYO1D, HRK, TPRG1, UNC5D, APLN, PGM2L1, CDH8, H4C15, SLC44A5, DLX6, NWD2, TMEM158, SEPTIN3, IGFBP4, ZNF467, P3H2, CEND1, WSCD1, TGFBR2, SLC27A6, FIBIN, BICDL1, LSAMP, PCDHB14, BMP6, CHRNA9, NR2F1, KCNF1, GPNMB, ACHE, CDH10, RPRM, ID2, CD274, DLX5, BAALC, NTRK3, LYNX1, HCN2, CNR1, KCNH3, MEIS2, BBOX1, COL17A1, ARX, RTL5, TMEM255A, SCN3A, BDNF, MARCHF1, SCIN, ACP6, EPHA5, SLC2A3, GPR173, PRUNE2, FAIM2, PLXNA2, CA12, ACTA2, GPRC5C, CNTNAP1, ABCA1, SLC26A11, AP1S3, DKK2, TMOD1, PCSK1N, CA11, NTNG2, TTBK1, LONRF2, PORCN, BAIAP3, LMTK3, PPFIA2, NR1H4, COL21A1, CA13, ATOH8, ASPNAT, SGSH, SDC2, GUCY1A2, THSD7A, SMIM11, NTNG1, GRM7, NPY1R, ZFYVE28, DKK1, NTRK2, PCK1, MAP6, GRIA2, SYT11, SAT1, SPOCK3, MINAR1, LRRC4C, ELMOD1, MT1F, SRGAP3, CPE, TMTC4, DCN, PCDH20, NRXN3, DUSP8, RGS11, GRIN2A, H2BC21, PRRX1, GABRE, APLP1, PCDH7, LGR6, BMPER, BMF, SPOCD1, LYPD6, FAM3C, GABBR2, ADAM28, GRIA3, SCG2, NMNAT2, SERPINI1, KCNH5, SLITRK2, PLPP3, PLCB4, CD34, ID4, C4A, GLIPR1, PLCL1, EGLN3, BSCL2, FGF18, MRAP2, ELAVL3, PLCXD3, ADCY8, LINGO2, ATP1B2, SYPL2, B3GALT1, GABRG3, KCNK2, PTPRO, DCC, ST6GALNAC5, EPPK1, SLC1A2, VSNL1, FAT3, C1QTNF6, CHRM3, CXCL13, NOTUM, NALCN, PWP2, DCLK1, MC1R, DTX4, MT1E, SULF1, DLX2, SPDYE2B, ACTG2, AKNAD1, PCDH9, VIT, CTSL, SEMA5B, ADAMTS19, NRCAM, LGR5, LRRC7, GPRC5A, CALCRL, GRID2, NR0B1, CCDC184, CD24
